Source: Rummagene, which extracts columns of genes from supplementary tables. Genes are given as human symbols even where the study used another organism, and not in the table's order.

Genes (139): ACE2 ADAMTS13 ADM AGRP ALCAM AMBP ANGPT1 ANPEP AXL AZU1 CA5A CASP3 CCL15 CCL16 CCL17 CCL2 CCL22 CCL24 CCL3 CD163 CD4 CD40LG CD84 CD93 CDH5 CEACAM8 CHI3L1 CHIT1 CNTN1 COL1A1 CPA1 CPB1 CSTB CTRC CTSD CTSL CTSZ CXCL1 CXCL16 DCN DECR1 DLK1 EGFR EPHB4 FABP2 FABP4 FAS GDF15 GLO1 GRN HAO1 HMOX1 HSPG2 ICAM2 IDUA IGFBP1 IGFBP7 IKBKG IL16 IL17D IL17RA IL18 IL1R1 IL1R2 IL1RN IL27 IL36R IL4R IL6 IL6R ITGB2 KITLG KLK6 LEP LPL LTBR MARCO MB MEPE MERTK MMP12 MMP2 MMP3 MMP7 MMP9 MPO NPPB PCSK9 PDCD1LG2 PECAM1 PGF PGLYRP1 PI3 PLAUR PON3 PRELP PRSS27 PRSS8 PRTN3 PTX3 RARRES2 REN RETN SCGB3A2 SELE SELP SELPLG SERPINA12 SFTPD SOD2 SORT1 SPON1 SPON2 SPP1 SRC STK4 TEK TF TFF3 TFPI TGM2 THBS2 THPO TIMP4 TNFRSF10A TNFRSF10B TNFRSF10C TNFRSF11A TNFRSF11B TNFRSF13B TNFRSF14 TNFRSF1A TNFRSF1B TNFSF13B TREML2 TRRAP VEGFD VSIG2 XCL1
Column: EHF2-10-200-s001.docx-0-Biomarker_abbreviation
Caption: all abbreviations and their expression levels can be found in the Supporting Information, Table **S1**  Table S1. Full list of all measured plasma biomarkers and expression levels of the HFrEF, HFpEF and control group. All plasma biomarkers full names, abbreviations and expression levels (NPX values) are given for HFpEF, HFrEF and control group. Also p‐values for statistical testing for HFpEF vs. HFrEF, HFpEF vs. control and HFrEF vs. control are given. Table S2. All plasma biomarkers significantly associated with the occurrence of a cardiovascular event in all groups. Protein name, hazard ratio, confidence interval, p‐value and adjusted p‐value are given. A total of 19 biomarkers is significant as a potential risk factor for the occurrence of a cardiovascular event; after p‐value adjustment, only one biomarker is significant. Table S3. All plasma biomarkers significantly associated with the occurrence of a cardiovascular event in HFpEF. Protein name, hazard ratio, confidence interval, p‐value and adjusted p‐value are given. A total of 17 biomarkers is significant as a potential risk factor for the occurrence of a cardiovascular event; after p‐value adjustment, only five biomarkers are significant. Table S4. All plasma biomarkers significantly associated with the occurrence of a cardiovascular event in HFrEF. Protein name, hazard ratio, confidence interval, p‐value and adjusted p‐value are given. A total of 18 biomarkers is significant as a potential risk factor for the occurrence of a cardiovascular event; after p‐value adjustment, no biomarker is significant  Click here for additional data file

Genes (16): ACE2 ADM CD4 COL1A1 GLO1 IL1RN LEP NPPB PCSK9 PON3 RARRES2 REN SFTPD SOD2 TF TFF3
Column: EHF2-10-200-s001.docx-1-Biomarker

Genes (12): HMOX1 HSPG2 LTBR NPPB PCSK9 PON3 RETN SCGB3A2 SOD2 TFF3 TNFRSF14 TNFRSF1B
Column: EHF2-10-200-s001.docx-2-Biomarker

Genes (14): CA5A CCL17 HAO1 IL17D IL4R LTBR MERTK PRSS27 RETN TNFRSF11A TNFRSF14 TNFRSF1A TNFSF13B TREML2
Column: EHF2-10-200-s001.docx-3-Biomarker

Paper: PMC9871664
